Paper: PMC5140759 (part 1 of 4)
Gene lists read by software from the paper's tables and supplementary files (Rummagene). Names were converted to human gene symbols, whatever the organism studied; row order is not kept.

Column: NIHMS819001-supplement-supp_dataset4.xlsx-b_RBP_RPKM-Table_S4b_RPKM_values_for_host_RBP_genes_at_different_time_points_of_infection_in_HFFs_NPCs_and_Ecs
Caption: evaluated the mRNA abundance (by RNA-seq) for genes during HMCV infection. (Supplementary Fig. 3, **Supplementary Data Set 4**)
Genes (358): ACIN1, ACO1, AKAP1, ALKBH8, ALYREF, ANKRD17, APTX, ASCC1, BICC1, CARHSP1, CCAR1, CHERP, CIRBP, CLASRP, CNOT4, CPEB1, CPEB2, CPEB3, CPEB4, CPSF4, CPSF6, CPSF7, CSDC2, CSDE1, CSTF2, CSTF2T, DAZAP1, DDX43, DGKQ, DHX57, DHX8, DKC1, DNAJC17, DUS3L, EIF2S1, EIF3B, EIF3G, EIF4B, EIF4H, ELAVL1, ELAVL2, ELAVL3, ENOX1, ENOX2, ESRP1, ESRP2, EWSR1, FMR1, FUBP1, FUBP3, FUS, FXR1, FXR2, G3BP1, G3BP2, GAPDH, GRSF1, GTF3A, HDLBP, HELZ, HNRNPA0, HNRNPA1, HNRNPA1L2, HNRNPA2B1, HNRNPA3, HNRNPAB, HNRNPC, HNRNPCL1, HNRNPD, HNRNPDL, HNRNPF, HNRNPH1, HNRNPH2, HNRNPH3, HNRNPK, HNRNPL, HNRNPLL, HNRNPM, HNRNPR, HTATSF1, IGF2BP1, IGF2BP2, IGF2BP3, IREB2, KHDRBS1, KHDRBS2, KHDRBS3, KHSRP, KIN, KRR1, L3MBTL3, LARP1, LARP1B, LARP4, LARP4B, LARP6, LARP7, LEMD3, LENG9, LGTN, LIN28B, LSM1, LSM10, LSM11, LSM4, LSM5, LSM6, LSM7, MARF1, MATR3, MBNL1, MBNL2, MBNL3, MCM3AP, MCTS1, MEX3A, MEX3B, MEX3C, MEX3D, MKRN1, MKRN2, MKRN3, MOV10L1, MSI1, MSI2, MTHFSD, MYEF2, NAA38, NIFK, NIP7, NOL8, NONO, NOVA1, NOVA2, NSUN6, NUCLEOLIN, NUFIP1, NUP42, PABPC1, PABPC1L, PABPC1L2A, PABPC1L2B, PABPC3, PABPC4, PABPC4L, PABPC5, PABPN1, PAN3, PARN, PARP10, PARP12, PARP14, PCBP1, PCBP2, PCBP3, PCBP4, PDCD11, PNO1, PNPT1, POLDIP3, POLR2G, PPARGC1A, PPARGC1B, PPIE, PPIL4, PPP1R10, PPRC1, PRPF3, PRR3, PSPC1, PTBP1, PTBP2, PTBP3, PUF60, PUM1, PUM2, PUM3, QKI, RALY, RALYL, RAVER1, RAVER2, RBFOX2, RBM10, RBM11, RBM12, RBM12B, RBM14, RBM15, RBM15B, RBM17, RBM18, RBM19, RBM20, RBM22, RBM23, RBM24, RBM25, RBM26, RBM27, RBM28, RBM3, RBM33, RBM34, RBM38, RBM39, RBM4, RBM41, RBM42, RBM43, RBM45, RBM47, RBM4B, RBM5, RBM6, RBM7, RBM8A, RBMS1, RBMS2, RBMS3, RBMX, RBMX2, RBPMS, RBPMS2, RC3H1, RC3H2, RCAN2, RDM1, RNF113A, RNPC3, RNPS1, RO60, RPS3, RRP7A, SAFB, SAFB2, SAMD14, SAMD4A, SAMD4B, SART3, SCAF4, SCAF8, SETD1A, SETD1B, SF1, SF3A1, SF3B4, SFMBT2, SFPQ, SFSWAP, SLBP, SLTM, SNRNP35, SNRNP70, SNRPA, SNRPB, SNRPB2, SNRPC, SNRPD1, SNRPD2, SNRPD3, SNRPE, SNRPF, SNRPG, SNRPN, SPEN, SRBD1, SREK1, SRRM1, SRRM2, SRRT, SRSF1, SRSF11, SRSF12, SRSF2, SRSF3, SRSF4, SRSF5, SRSF6, SRSF7, SRSF8, SRSF9, SSB, SUGP1, SUGP2, SUPT6H, SYNCRIP, SYNJ1, SYNJ2, TAF15, TARDBP, TDRD10, TDRKH, TEP1, THUMPD1, THUMPD2, THUMPD3, TIA1, TIAL1, TIPARP, TMEM63A, TNRC6A, TOE1, TRA2A, TRA2B, TRMT1, TRMT2A, TRNAU1AP, TTC14, TUT1, U2AF1, U2AF1L4, U2AF2, U2SURP, UHMK1, UNK, UNKL, UPF1, UPF3B, YBX1, YBX2, YBX3, YTHDC1, YTHDC2, YTHDF1, YTHDF2, YTHDF3, ZC3H10, ZC3H11A, ZC3H12A, ZC3H12B, ZC3H12C, ZC3H13, ZC3H14, ZC3H15, ZC3H18, ZC3H3, ZC3H4, ZC3H6, ZC3H7A, ZC3H7B, ZC3H8, ZC3HAV1, ZC3HAV1L, ZCCHC17, ZCRB1, ZFP36, ZFP36L1, ZFP36L2, ZFR, ZFR2, ZGPAT, ZMAT5, ZNF239, ZNF638, ZNF74, ZRANB2, ZRSR2

Column: NIHMS819001-supplement-supp_dataset4.xlsx-c_HFF_48hpi-Unnamed_1
Caption: evaluated the mRNA abundance (by RNA-seq) for genes during HMCV infection. (Supplementary Fig. 3, **Supplementary Data Set 4**)
Genes (694): ABHD3, ACHE, ACOT4, ACOX2, ACTA2, ACTG2, ADAM12, ADAM33, ADAMTS1, ADAMTS2, ADAMTS5, ADAP2, ADCY4, ADD2, ADGRA2, ADGRD1, ADIRF, AGT, AKR1C1, AKR1C2, AKR1C3, ALDH1A1, ALDH3B1, ALPK2, ALPL, AMIGO2, ANG, ANGPT1, ANGPTL2, ANGPTL4, ANKRD1, ANO5, ANTXR1, AP1AR, APCDD1, APOBEC3C, APOD, ARG2, ARHGAP44, ARHGEF16, ARID5B, ARMC9, ARRDC3, ARRDC4, ASF1B, ASPH, ASPN, ASPNAT, ASRGL1, ATF3, ATP1B2, ATP6V0B, B4GALNT1, BARX1, BDKRB1, BEND3, BEX2, BICDL1, BMAL1, BMP6, BMP8B, BRSK2, BST2, BTNL9, C1QL1, C1orf198, C3, CA8, CACYBP, CADM4, CALHM2, CAMSAP3, CASP1, CAV1, CCDC80, CCDC85B, CCDC88C, CCDC9B, CCK, CCL2, CCL5, CCN2, CCN5, CCNA1, CCNI2, CCNJL, CD248, CD34, CD55, CDC25A, CDC42EP2, CDC42EP3, CDH11, CDH13, CDS1, CEBPA, CEBPD, CEMIP, CERS6, CHRDL2, CHRM2, CHRM4, CHRNA5, CHST1, CITED2, CKB, CLCN5, CLDN11, CLEC3B, CLGN, CLIC3, CMBL, CMTM8, CNN1, CNTFR, CNTNAP1, COBL, COCH, COL11A1, COL12A1, COL15A1, COL16A1, COL1A1, COL1A2, COL3A1, COL5A1, COL5A2, COL5A3, COL6A1, COL6A3, COL7A1, COL8A1, COMP, COXFA4L2, COXFA4L3, CPZ, CREB3L1, CRISPLD2, CRTAC1, CSDC2, CSF1, CTF1, CTH, CTHRC1, CTSO, CTSV, CXADR, CXCL12, CXCR4, CYP1A1, CYP1B1, DAAM2, DAPK2, DBF4, DCN, DDAH2, DEPP1, DHRS13, DHRS3, DIO2, DIPK1B, DKK1, DLGAP3, DNAJB9, DNAJC4, DNAJC6, DOLPP1, DPP4, DRAM1, DSCC1, DSEL, DSG2, DUSP1, DUSP2, E2F1, ECEL1, ECM2, EDA2R, EEF1A2, EFEMP1, EGR1, EHD3, ELL2, ELN, ELOVL7, ENHO, ENO2, ENPP2, ENTREP1, EPCAM, EPDR1, EPHX4, EPOP, ERBB3, ERO1B, EVC, F10, F11R, F2RL2, FABP3, FAM111B, FAM167A, FAM169A, FAM184A, FAM20A, FAM222A, FAM241B, FAP, FAT1, FAXDC2, FBLN5, FBN1, FBN2, FGF5, FGF7, FHL1, FHL2, FILIP1L, FKBP4, FKBP5, FKBP9, FLNA, FLT3LG, FLT4, FLVCR2, FMO1, FMO4, FN1, FOS, FOSB, FOXF2, FRMD6, FST, FSTL1, FXYD1, GABRQ, GAL, GALNT13, GALNT5, GAS1, GAS6, GASK1B, GATM, GBP1, GCH1, GDF5, GDF6, GFRA3, GGH, GIPC3, GJA1, GJB3, GLA, GLIPR1, GLT8D2, GMNN, GPR137C, GPX3, GRAMD2A, GREM1, GREM2, GRIA1, GRIA3, H2AC6, H6PD, HAP1, HBA1, HBEGF, HDIP1, HERC5, HES6, HFE, HLA-F, HMGA2, HMGCR, HNMT, HOMER2, HOOK1, HOXA11, HOXD1, HSD17B2, HSPA4L, HSPB6, HSPE1, HSPG2, IDH3A, IER5L, IFI27, IFI30, IFI6, IFNLR1, IGF1, IGF2, IGFBP3, IGFBP4, IGFBP5, IGFBPL1, IGLON5, IGSF3, IL2RB, IL6, INA, INS-IGF2, IRAG1, IRF2BPL, IRS1, ISG15, ISLR, ITGA11, ITGBL1, ITIH5, ITPRIPL1, JAG2, JCAD, JPH1, JUN, KCNH3, KCNK5, KCNN2, KCNS2, KCTD13, KCTD6, KIF1A, KIF21A, KIF26B, KIRREL2, KIRREL3, KLF15, KLHL30, KLHL5, KRT19, KRT33B, KRT34, KRT8, KRTAP1-5, LAMA2, LAMA4, LARGE2, LBH, LCAT, LDB2, LDLRAD2, LGI2, LHX2, LIMS2, LINGO1, LIPG, LLGL2, LMCD1, LMOD1, LMX1B, LONRF3, LOX, LOXL2, LOXL3, LOXL4, LPAR6, LPXN, LRRC15, LRRC32, LRRN1, LRRN4CL, LSR, LTBP1, LTBP2, LTBP4, LUM, LURAP1L, LXN, LYAR, LYNX1, MAB21L1, MANF, MAP1A, MAP3K9, MAP7D2, MAPK8IP2, MASP1, MCOLN3, MEGF6, MEIOC, MEIS2, MERTK, MEST, MFAP3L, MFAP4, MFAP5, MFSD2A, MGARP, MGAT4A, MGP, MID1, MLF1, MME, MMP11, MMP15, MOXD1, MPV17L2, MSI1, MTCL1, MTFR2, MUC1, MX1, MXRA5, MYC, MYH14, MYLK, MYO5B, MYORG, MYOZ1, NDRG2, NEK6, NETO2, NEU1, NEXN, NFATC4, NFIX, NGEF, NGFR, NID1, NID2, NKAIN1, NNMT, NOTUM, NPTX2, NR2F1, NR2F2, NREP, NRP1, NRROS, NRTN, NTN4, NUP210, NUP62CL, OAS1, OASL, OLFML1, OLFML3, OR56B1, ORAI3, ORC6, OSBP2, OSR2, OXTR, P2RY2, P4HA1, PAMR1, PANK3, PAPPA, PAPSS2, PCDH1, PCDHGA11, PCDHGA6, PDCD1LG2, PDCL3, PDE1A, PDE5A, PDGFC, PDGFD, PDGFRA, PDGFRB, PDGFRL, PEAR1, PGBD5, PHOSPHO1, PIK3CB, PIK3IP1, PIK3R3, PKIG, PKP2, PLAAT3, PLAC9, PLAGL2, PLCG2, PLEKHA4, PLEKHA6, PLLP, PLPP2, PLS1, PLSCR3, PLSCR4, PMAIP1, PNMA3, PODN, PODNL1, PODXL2, POSTN, PPP1R1A, PPP1R3C, PPP2R2C, PRAG1, PRELP, PRKCB, PRRX1, PRSS12, PRSS23, PRXL2A, PSG1, PSG3, PSG4, PSG5, PSMD11, PTGDS, PTGFR, PTGIR, PTGIS, PTGS1, PTPRK, PTX3, PYROXD2, QPRT, RAB11FIP4, RAB3IP, RAB6A, RADX, RAI2, RAMP1, RASSF2, RAVER2, RBP4, RBP7, RBPMS2, RCN3, RDH10, RECK, REEP1, RELL2, RGCC, RHEBL1, RHOJ, RIC3, RIMKLA, RIPOR2, RNASE4, RND1, RNF125, RNF157, RPP25, RPS6KA1, RPS6KA2, RSAD2, RTN4RL2, RUNDC3B, RUNX1, S1PR1, SBK1, SBSN, SBSPON, SCUBE1, SDC1, SDE2, SDF2L1, SEC11C, SELENBP1, SELENOP, SEMA3C, SEMA5A, SEMA6B, SERPINB7, SERPINE2, SFRP2, SFRP4, SH2D3A, SHMT1, SIDT2, SLAIN1, SLC10A4, SLC25A13, SLC25A33, SLC25A4, SLC2A10, SLC30A3, SLC35F2, SLC37A1, SLC38A11, SLC38A3, SLC39A8, SLC47A1, SLC7A14, SLC7A2, SLC8A1, SLCO4A1, SLIT2, SLIT3, SNAI2, SOCS5, SOD3, SPARC, SPATA18, SPATA20, SPINT1, SPINT2, SPOCD1, SPSB4, SRGAP1, SRPX2, SRSF12, SSC5D, SSTR1, STAC2, STC1, STMN3, STOX1, STX3, SULF2, SUMF1, SVEP1, SVIP, SYNC, SYNM, SYNPO2, TAC1, TAF5, TAGLN, TBC1D2, TBX5, TCEAL2, TCF15, TCF21, TCF7, TCIM, TENM2, TESC, TEX15, TFPI, TGFB1I1, THBS1, THBS2, THSD4, TIMP3, TIPE3, TLCD4, TMCC3, TMEM108, TMEM119, TMEM129, TMEM140, TMEM151A, TMEM176A, TMEM176B, TMEM204, TMEM38A, TMEM47, TMTC1, TNC, TNFRSF10A, TNFRSF11B, TNFSF18, TNFSF9, TNS1, TNS2, TNS3, TNXB, TPD52, TPM2, TPTE, TRIM36, TRNP1, TSHZ1, TSPAN13, TSPAN15, TSPAN31, TSPAN33, TSPAN5, TTC39A, TTPA, TUBA4A, TWIST2, TXNIP, UBA7, UBE2QL1, UBE2T, UBL4B, ULBP2, USP53, VASN, VCAN, VDR, VGLL3, WFDC1, WHRN, WNT2, WNT5A, WNT5B, WNT9A, YBX2, ZBTB47, ZCCHC24, ZFP36, ZFP36L1, ZMAT3, ZNF580, ZNF711, ZWINT

Column: NIHMS819001-supplement-supp_dataset4.xlsx-c_HFF_48hpi-Unnamed_5
Caption: evaluated the mRNA abundance (by RNA-seq) for genes during HMCV infection. (Supplementary Fig. 3, **Supplementary Data Set 4**)
Genes (737): ABCC3, ABHD3, ACHE, ACKR3, ACKR4, ACOT4, ACOX2, ACTA2, ACTG2, ADAM12, ADAM33, ADAMTS1, ADAMTS2, ADAMTS5, ADAP2, ADCY4, ADD2, ADGRA2, ADGRD1, ADIRF, AGT, AHRR, AIF1L, AKR1C1, AKR1C2, AKR1C3, ALDH1A1, ALDH3B1, ALPK2, ALPK3, ALPL, AMIGO2, ANG, ANGPT1, ANGPTL2, ANGPTL4, ANKRD1, ANO5, ANTXR1, AP1AR, APCDD1, APOBEC3C, APOD, ARFGEF3, ARG2, ARHGAP44, ARHGEF16, ARID5B, ARMC9, ARRDC3, ARRDC4, ASF1B, ASPH, ASPN, ASPNAT, ASRGL1, ATAD2, ATF3, ATP1B2, ATP2B4, ATP6V0B, B4GALNT1, BARX1, BDKRB1, BDKRB2, BEND3, BEX2, BICDL1, BMAL1, BMP6, BMP8B, BRSK2, BST2, BTNL9, C10orf105, C14orf132, C1QL1, C1orf198, C3, CA8, CACYBP, CADM4, CALHM2, CAMSAP3, CASP1, CAV1, CCDC71L, CCDC80, CCDC85B, CCDC88C, CCDC9B, CCK, CCL2, CCN2, CCN5, CCNA1, CCNI2, CCNJL, CD248, CD34, CD55, CDC25A, CDC42EP2, CDC42EP3, CDH11, CDH13, CDS1, CEBPA, CEBPD, CEMIP, CERS6, CGN, CHRDL2, CHRM2, CHRM4, CHRNA5, CHST1, CITED2, CKB, CLCN5, CLDN11, CLEC3B, CLGN, CLIC3, CMBL, CMTM8, CNN1, CNTFR, CNTNAP1, COBL, COCH, COL11A1, COL12A1, COL15A1, COL16A1, COL1A1, COL1A2, COL3A1, COL5A1, COL5A2, COL5A3, COL6A1, COL6A3, COL7A1, COL8A1, COMP, CORO1A, COXFA4L2, COXFA4L3, CPA4, CPZ, CREB3L1, CRISPLD2, CRTAC1, CSDC2, CSF1, CTF1, CTH, CTHRC1, CTSV, CXADR, CXCL12, CXCR4, CYP1A1, CYP1B1, DAAM2, DAB2, DAPK2, DBF4, DCN, DDAH2, DEPP1, DHRS13, DHRS3, DIO2, DIPK1B, DKK1, DLGAP3, DNAJB9, DNAJC4, DNAJC6, DOLPP1, DPP4, DRAM1, DSCC1, DSEL, DSG2, DUSP1, DUSP2, E2F1, ECEL1, ECM2, EDA2R, EEF1A2, EFEMP1, EGR1, EHD3, ELL2, ELN, ELOVL7, ENHO, ENO2, ENPP2, ENTREP1, EPCAM, EPDR1, EPHX4, ERBB3, ERO1B, ERVMER34-1, EVC, EXT1, F10, F11R, F2RL2, FABP3, FAM111B, FAM167A, FAM169A, FAM184A, FAM20A, FAM222A, FAM241B, FAP, FAT1, FAXDC2, FBLN5, FBN1, FBN2, FGF5, FGF7, FHL1, FHL2, FILIP1L, FKBP4, FKBP5, FKBP9, FLNA, FLT3LG, FLT4, FLVCR2, FMO1, FMO4, FN1, FOS, FOSB, FOXF2, FRMD6, FST, FSTL1, GAL, GALNT15, GALNT5, GAS1, GAS6, GASK1B, GATM, GBP1, GBP3, GCH1, GDF5, GDF6, GFRA3, GGH, GGT5, GJA1, GJB3, GLA, GLIPR1, GLT8D2, GMNN, GPAT3, GPR137C, GPX3, GRAMD2A, GREM1, GREM2, GRIA1, GRIA3, H2AC6, H6PD, HAP1, HBA1, HBA2, HBEGF, HDIP1, HERC5, HES6, HFE, HLA-F, HMGA2, HMGCR, HNMT, HOMER2, HOOK1, HOXA11, HOXD1, HSD17B2, HSPA4L, HSPB6, HSPE1, HSPG2, HSPH1, IDH3A, IER5L, IFI27, IFI30, IFI6, IFNLR1, IGF1, IGF2, IGFBP3, IGFBP4, IGFBP5, IGFBPL1, IGLON5, IGSF3, IL2RB, IL6, INA, INS-IGF2, IRAG1, IRF2BPL, IRS1, ISG15, ISLR, ITGA11, ITGBL1, ITIH5, ITM2A, ITPRIPL1, JAG2, JCAD, JPH1, JUN, KBTBD8, KCNH3, KCNK5, KCNN2, KCNS2, KCTD13, KCTD6, KIF1A, KIF21A, KIF26B, KIRREL2, KIRREL3, KLF15, KLHL30, KLHL5, KRT19, KRT33B, KRT34, KRT8, KRTAP1-5, LAMA2, LAMA4, LARGE2, LBH, LCAT, LDB2, LDLRAD2, LGI2, LHX2, LIMS2, LINGO1, LIPG, LLGL2, LMCD1, LMO7, LMOD1, LMX1B, LONRF3, LOX, LOXL2, LOXL3, LOXL4, LPAR6, LPXN, LRRC15, LRRC32, LRRN1, LRRN4CL, LSR, LTBP1, LTBP2, LTBP4, LUM, LURAP1L, LXN, LYAR, LYNX1, MAB21L1, MAP1A, MAP3K21, MAP3K9, MAP7D2, MAPK8IP2, MARCHF4, MASP1, MCOLN3, MEGF6, MEIOC, MEIS1, MEIS2, MERTK, MEST, MFAP3L, MFAP4, MFAP5, MFSD2A, MGARP, MGAT4A, MGP, MID1, MLF1, MME, MMP11, MMP15, MOXD1, MPV17L2, MSI1, MTCL1, MTFR2, MUC1, MX1, MXRA5, MYC, MYH14, MYLK, MYO5B, MYORG, MYOZ1, MYPN, NCR3LG1, NDRG2, NEFH, NEK6, NETO2, NEU1, NEXN, NFASC, NFATC4, NFIX, NGEF, NGFR, NID1, NID2, NIPAL1, NKAIN1, NNMT, NOTUM, NPTX2, NR2F1, NR2F2, NREP, NRP1, NRROS, NRTN, NTN4, NUP210, NUP62CL, OAS1, OASL, OLFML1, OLFML3, ORAI3, ORC6, OSBP2, OSR2, OXTR, P2RY2, P4HA1, P4HA3, PAMR1, PANK3, PAPPA, PAPSS2, PBX1, PCDH1, PCDH18, PCDHGA11, PCDHGA6, PDCD1LG2, PDCL3, PDE1A, PDE5A, PDGFC, PDGFD, PDGFRA, PDGFRB, PDGFRL, PEAK1, PEAR1, PGBD5, PHOSPHO1, PIK3CB, PIK3IP1, PIK3R3, PKIG, PKP2, PLAAT3, PLAC9, PLAGL2, PLCG2, PLEKHA4, PLEKHA6, PLLP, PLPP2, PLS1, PLSCR3, PLSCR4, PMAIP1, PNMA3, PNP, PODN, PODNL1, PODXL2, POSTN, PPP1R1A, PPP1R3C, PPP2R2C, PRELP, PRKCB, PRRX1, PRSS12, PRSS23, PRXL2A, PSG1, PSG3, PSG5, PSG7, PSG8, PSMD11, PTGDS, PTGFR, PTGIR, PTGIS, PTGS1, PTP4A3, PTPRK, PTX3, PYROXD2, QPRT, RAB11FIP4, RAB3IP, RAB6B, RADX, RAI2, RAMP1, RASSF2, RAVER2, RBP4, RBP7, RBPMS2, RCN3, RDH10, RECK, REEP1, RELL2, RELT, RGCC, RHEBL1, RHOJ, RIC3, RIMKLA, RIPOR2, RMC1, RND1, RNF125, RNF157, RPP25, RPS6KA1, RPS6KA2, RRAGD, RSAD2, RTN4RL2, RUNDC3B, RUNX1, S1PR1, SBK1, SBSN, SBSPON, SCUBE1, SDC1, SDE2, SDF2L1, SEC11C, SELENBP1, SELENOP, SEMA3C, SEMA5A, SEMA6B, SEPTIN3, SEPTIN4, SERPINB7, SERPINE2, SFRP2, SFRP4, SH2D3A, SHE, SHMT1, SIDT2, SLAIN1, SLC10A4, SLC25A13, SLC25A33, SLC25A4, SLC2A10, SLC30A3, SLC35F2, SLC37A1, SLC38A11, SLC38A3, SLC39A8, SLC47A1, SLC7A14, SLC7A2, SLC8A1, SLCO4A1, SLIT2, SLIT3, SNAI2, SOCS5, SOD3, SPARC, SPATA18, SPATA20, SPINT1, SPINT2, SPOCD1, SPSB4, SPTBN2, SRGAP1, SRPX2, SRSF12, SSC5D, SSTR1, STAC2, STC1, STMN2, STMN3, STOX1, STRBP, STX3, SULF1, SULF2, SUMF1, SVEP1, SVIP, SYNC, SYNM, SYNPO2, TAC1, TAF5, TAGLN, TBC1D2, TBX5, TCEAL2, TCF15, TCF21, TCF7, TCIM, TENM2, TESC, TEX15, TFPI, TGFB1I1, THBS1, THBS2, THSD4, TIMP3, TIPE3, TLCD4, TMCC3, TMEM108, TMEM119, TMEM129, TMEM140, TMEM151A, TMEM176A, TMEM176B, TMEM204, TMEM38A, TMEM47, TMTC1, TNC, TNFRSF10A, TNFRSF11B, TNFSF18, TNFSF9, TNRC18, TNS1, TNS2, TNS3, TNXB, TPCN1, TPD52, TPM2, TRIM22, TRIM36, TRNP1, TSHZ1, TSPAN13, TSPAN15, TSPAN31, TSPAN33, TSPAN5, TTC39A, TTPA, TUBA4A, TWIST2, UBA7, UBE2QL1, UBE2T, UBL4B, ULBP2, USP53, VASN, VCAN, VDR, VGLL3, WFDC1, WHRN, WNT2, WNT5A, WNT5B, WNT9A, YBX2, ZBTB47, ZCCHC24, ZFP36, ZFP36L1, ZMAT3, ZNF580, ZNF711, ZWINT

Column: NIHMS819001-supplement-supp_dataset4.xlsx-d_HFF_96hpi-Unnamed_1
Caption: evaluated the mRNA abundance (by RNA-seq) for genes during HMCV infection. (Supplementary Fig. 3, **Supplementary Data Set 4**)
Genes (879): A2M, ABCB1, ABCC3, ABHD3, ACBD7, ACHE, ACKR3, ACOT4, ACOX2, ACP3, ACTA2, ACTG1, ACTG2, ADAM12, ADAM33, ADAMTS1, ADAMTS12, ADAMTS2, ADAMTS5, ADAMTSL1, ADAMTSL3, ADCY4, ADD2, ADGRA2, ADGRD1, ADIRF, ADRA2C, ADRB1, AHRR, AIF1L, AKR1C1, AKR1C3, ALDH1A1, ALDH3B1, ALKAL2, ALPK2, AMN, ANGPT1, ANGPTL2, ANGPTL4, ANKRD18A, ANO5, ANPEP, ANTXR1, AP1AR, APOBEC3C, APOD, APOL1, APOL2, APOL3, ARFGEF3, ARG2, ARHGAP44, ARHGAP9, ARHGDIG, ARHGEF16, ARHGEF40, ARID5B, ARMC9, ARRDC4, ARSJ, ASCL2, ASPH, ASRGL1, ATF3, ATP1B2, ATP2B4, ATRNL1, B3GNT9, BAMBI, BARX1, BCL3, BCL9L, BDKRB1, BDKRB2, BEND3, BEX2, BGN, BICDL1, BMAL1, BMP6, BMP7, BMP8B, BRSK2, BTNL9, C10orf105, C14orf132, C1QL1, C1QTNF1, C1R, C1RL, C1S, C1orf115, C1orf198, CA8, CADM4, CALHM2, CAMSAP3, CASP1, CAV1, CCDC80, CCDC85B, CCDC88C, CCDC9B, CCK, CCL2, CCL5, CCN1, CCN2, CCN5, CCNA1, CCND2, CCNI2, CCNJL, CD24, CD248, CD2AP, CD34, CD55, CDA, CDC42BPG, CDH11, CDH13, CDK15, CDKN2B, CDS1, CEBPD, CEMIP, CERS6, CGN, CHI3L1, CHMP4C, CHN2, CHRDL2, CHRM2, CHRM4, CHRNA5, CHRNB1, CHST1, CLDN11, CLEC3B, CLGN, CLIP3, CLMP, CMBL, CNTFR, CNTNAP1, CNTNAP3, CNTNAP3B, COBL, COCH, COL11A1, COL15A1, COL16A1, COL1A1, COL1A2, COL3A1, COL4A1, COL5A1, COL5A2, COL5A3, COL6A1, COL6A3, COL7A1, COL8A1, COMP, COXFA4L3, CPA4, CPVL, CPZ, CREB3L1, CRIM1, CRISPLD2, CRTAC1, CRYAB, CSDC2, CSF1, CTF1, CTH, CTHRC1, CTSK, CTSV, CXADR, CXCL12, CXCR4, CYP1A1, CYP1B1, CYP26B1, CYP2J2, CYP51A1, CYRIA, DAAM1, DAAM2, DAB2, DACH1, DAPK2, DCAF12L2, DCN, DDHD1, DENND5B, DEPP1, DERL3, DIO2, DKK1, DMRTA1, DNAJB9, DNAJC3, DOCK9, DOLPP1, DRAM1, DSEL, DSG2, DSP, DUSP1, DUSP2, EBF3, EBP, ECEL1, ECM2, EDA, EFEMP1, EFEMP2, EGLN3, EGR1, EHD3, ELAVL2, ELAVL3, ELL2, ELMOD1, ELN, ELOVL3, ELOVL7, ENHO, ENPP2, ENTREP1, EPCAM, EPDR1, ERBB3, ERC2, ERO1B, ERVMER34-1, ESAM, EVC, F10, F11R, F2RL2, F3, FAAH, FAM117A, FAM167B, FAM169A, FAM180A, FAM184A, FAM20A, FAM241B, FAP, FAT1, FAXDC2, FBLL1, FBLN2, FBLN7, FBN1, FBN2, FBXL16, FGF13, FGF2, FGF5, FGF7, FHL1, FHL2, FHOD3, FILIP1L, FKBP9, FLI1, FLNA, FLT4, FLVCR1, FLVCR2, FMN2, FMO4, FMOD, FN1, FOLR3, FOS, FOSB, FOXA1, FOXF1, FOXF2, FOXO6, FRMD3, FRMD5, FRMD6, FST, FSTL1, FZD8, GABRQ, GADD45G, GALNT15, GALNT5, GALR2, GARIN5A, GAS1, GAS6, GASK1B, GATM, GBP1, GBP3, GCH1, GCHFR, GDF5, GFOD1, GFRA3, GGT5, GIPC3, GLDN, GLIPR1, GNAO1, GPR137C, GPR27, GPR4, GPX3, GRAMD2A, GREM1, GRIA1, GRIA3, GRPEL2, GSKIP, H3C1, HAND2, HAP1, HBA1, HBA2, HBEGF, HBQ1, HDIP1, HEG1, HERC5, HES6, HFE, HMGA2, HMGCR, HMGCS1, HMGN5, HNMT, HOOK1, HOXA11, HOXD1, HOXD8, HRCT1, HS6ST3, HSD17B2, HSD17B7, HSPA4L, HSPB3, HSPB6, HSPB7, HSPG2, HSPH1, HTRA1, ICA1, ID1, ID3, IFI30, IFI35, IFITM1, IFITM2, IFITM3, IFNLR1, IFRD1, IGF1, IGFBP3, IGFBP4, IGFBP5, IGFBPL1, IGSF3, IKBKE, IKZF1, IL1B, IL6, IL7R, INA, INS-IGF2, IQGAP2, IRAG1, IRF2BPL, IRF6, IRX4, ISLR, ISM2, ITGA11, ITGBL1, ITIH5, ITM2A, JAG2, JCAD, JPH1, JPH2, KANK2, KANK3, KBTBD8, KCNE4, KCNH3, KCNK12, KCNK5, KCNQ4, KCNS2, KCTD13, KCTD6, KDF1, KIAA0040, KIAA1755, KIF12, KIF1A, KIF20A, KIF21B, KIF26B, KIRREL2, KIRREL3, KLC3, KLF15, KLHL5, KRT19, KRT33B, KRT34, KRT7, KRTAP1-5, KRTAP2-1, KRTAP2-2, KRTAP2-4, LAMA2, LAMA4, LAMP3, LARGE2, LBH, LDLRAD2, LGI2, LHX2, LIMS2, LINGO1, LIPG, LLGL2, LMCD1, LMO7, LMOD1, LMX1B, LONRF3, LOX, LOXL2, LOXL4, LPAR6, LPL, LPXN, LRP1, LRRC15, LRRC32, LRRC8B, LRRD1, LRRN1, LRRN4CL, LSR, LTBP2, LTK, LUM, LXN, LYNX1, MAB21L1, MAL2, MANF, MAP1A, MAP3K12, MAP3K9, MAP7D2, MAPK8IP2, MARVELD1, MASP1, MATN3, MCOLN3, MEGF10, MEGF6, MEIOC, MEIS1, MEIS2, MERTK, MFAP3L, MFAP4, MFAP5, MFSD2A, MGARP, MGAT3, MGAT4A, MLF1, MMD, MME, MMP1, MMP2, MMP28, MPV17L2, MRC2, MRGPRF, MSI1, MT1F, MUC1, MVP, MXRA5, MYH14, MYLK, MYO5B, MYOF, MYOZ1, MYPN, MYRIP, NAV1, NCR3LG1, NEBL, NEFH, NEFM, NELL2, NET1, NEXN, NFASC, NFATC4, NGEF, NGFR, NID1, NID2, NIPAL1, NKAIN1, NMB, NMU, NNMT, NPTX2, NPY1R, NR2F1, NR3C2, NREP, NRIP3, NRTN, NSG1, NTN4, NUP62CL, OASL, OCLN, ODC1, OLFML1, OLFML3, OLR1, ONECUT2, ORAI3, OSBP2, OSR2, P2RY2, P3H2, P4HA3, PAIP2B, PAK3, PAMR1, PANK3, PAPPA, PAPSS2, PARD6B, PARP10, PAX9, PBX1, PCDH1, PCDH18, PCDHB7, PCDHGA11, PCDHGA6, PCDHGA7, PCDHGB7, PCDHGC3, PCOLCE, PCOLCE2, PCSK1N, PDCD1LG2, PDE1A, PDE5A, PDGFRA, PDGFRB, PDGFRL, PDLIM3, PDZD2, PEAK1, PEAR1, PELI1, PGBD5, PGCKA1, PHF21B, PHOSPHO1, PHYHIPL, PIK3AP1, PIK3C2A, PIK3CB, PIK3IP1, PIK3R3, PIP5K1B, PKIB, PKP2, PLA2G3, PLAAT1, PLAT, PLCG2, PLCL1, PLEKHA4, PLEKHA6, PLEKHH1, PLK1, PLLP, PLPP2, PLS1, PMAIP1, PNP, PODN, PODNL1, PODXL2, POFUT4, POGLUT3, POSTN, POU3F1, PPIL1, PPM1E, PPP1R1A, PPP2R2C, PRELP, PRKCB, PRKCH, PRKCZ, PROK1, PRRX1, PRXL2A, PSG1, PSG2, PSG3, PSG4, PSG5, PSG6, PSG7, PSG8, PTCHD4, PTGDS, PTGER3, PTGIR, PTGIS, PTGS1, PTK7, PTN, PTP4A3, PTX3, QPRT, RAB11FIP4, RAB3IP, RAB6B, RADX, RAET1L, RAI2, RAMP1, RASEF, RAVER2, RBP4, RBP7, RBPMS2, RCN3, RECK, REEP1, RELT, REPS2, RGS4, RHEBL1, RIC3, RIMKLA, RIN1, RIPOR2, RIPOR3, RND1, RNF125, RNF149, RNF157, RPP25, RPRM, RPS6KA1, RRAGD, RTP4, RUNDC3B, RUNX1, S1PR1, SBK1, SBSN, SBSPON, SCAMP5, SCN1B, SCN3B, SCUBE1, SCUBE3, SDC1, SDF2L1, SEC11C, SECTM1, SELENBP1, SELENOP, SEMA3B, SEMA3C, SEMA4D, SEMA5A, SEMA6B, SERPINB2, SERPINB7, SERPINE1, SERPINI1, SFRP2, SGCG, SH2D3A, SH3BGRL, SH3GL3, SH3PXD2A, SHE, SHISA2, SHTN1, SIDT2, SLAIN1, SLC10A4, SLC16A12, SLC16A2, SLC16A4, SLC27A2, SLC27A6, SLC2A10, SLC2A5, SLC30A3, SLC35F1, SLC35F2, SLC37A1, SLC38A11, SLC38A3, SLC39A8, SLC6A15, SLC7A14, SLC7A2, SLIT2, SLIT3, SLPI, SMAD3, SNAI2, SNCA, SNCG, SNX10, SOCS3, SOCS5, SOD3, SPARC, SPINT1, SPINT2, SPOCD1, SPON1, SPON2, SPSB4, SPX, SRPX, SRPX2, SRSF12, SSC5D, SSTR1, ST14, ST6GAL1, STAC2, STARD4, STC1, STK26, STMN2, STMN3, STOX1, STOX2, STRA6, STRBP, STX3, SULF1, SULF2, SULT4A1, SVEP1, SVIP, SYNC, SYNPO2, SYT17, SYT7, SYT9, TAC1, TAF4B, TAGLN, TAPBP, TBX4, TBX5, TC2N, TCF15, TCF21, TCIM, TDRD10, TENM2, TESC, TEX15, TFCP2L1, TGFB1I1, TGFBI, THBS1, THBS2, THSD4, THY1, TIMP3, TIPE3, TLCD4, TM7SF2, TMCC3, TMEM108, TMEM119, TMEM129, TMEM130, TMEM151A, TMEM176A, TMEM176B, TMEM204, TMEM35A, TMEM38A, TMEM47, TMT1A, TMTC1, TNC, TNFRSF11A, TNFRSF11B, TNFRSF1B, TNFSF18, TNFSF9, TNRC18, TNS1, TNS2, TNS3, TNXB, TPD52, TPM2, TRIM22, TRIM36, TRIM55, TSHZ1, TSPAN12, TSPAN13, TSPAN15, TSPAN33, TSPAN5, TSPAN7, TTC39A, TTC9, TWIST2, TXNIP, UBA7, UBE2QL1, UBL4B, UGT8, ULBP1, ULBP2, UNC5D, USP53, VASN, VCAN, VDR, VEGFC, VGLL3, WDR17, WFDC1, WIPF3, WNT2, WNT5A, WNT5B, XAF1, YBX2, ZBTB47, ZFP36, ZFP36L1, ZFP36L2, ZFR2, ZNF395, ZNF469, ZNF711

Column: NIHMS819001-supplement-supp_dataset4.xlsx-d_HFF_96hpi-Unnamed_5
Caption: evaluated the mRNA abundance (by RNA-seq) for genes during HMCV infection. (Supplementary Fig. 3, **Supplementary Data Set 4**)
Genes (879): A2M, ABCB1, ABCC3, ABHD3, ACBD7, ACHE, ACKR3, ACKR4, ACOT4, ACOX2, ACP3, ACTA2, ACTG1, ACTG2, ADAM12, ADAM33, ADAMTS1, ADAMTS12, ADAMTS2, ADAMTS5, ADAMTSL1, ADAMTSL3, ADCY4, ADD2, ADGRA2, ADGRD1, ADIRF, ADRA2C, ADRB1, AHRR, AIF1L, AKR1C1, AKR1C3, ALDH1A1, ALDH3B1, ALKAL2, ALPK2, AMN, ANGPT1, ANGPTL2, ANGPTL4, ANKRD18A, ANO5, ANPEP, ANTXR1, AP1AR, APOBEC3C, APOD, APOL1, APOL2, APOL3, ARFGEF3, ARG2, ARHGAP44, ARHGAP9, ARHGDIG, ARHGEF16, ARHGEF40, ARID5B, ARMC9, ARRDC4, ARSJ, ASCL2, ASPH, ASRGL1, ATF3, ATP1B2, ATP2B4, ATRNL1, B3GNT9, BAMBI, BARX1, BCL3, BCL9L, BDKRB1, BDKRB2, BEND3, BEX2, BGN, BICDL1, BMAL1, BMP6, BMP7, BMP8B, BRSK2, BTNL9, C10orf105, C14orf132, C1QL1, C1QTNF1, C1R, C1RL, C1S, C1orf115, C1orf198, CA8, CADM4, CALHM2, CAMSAP3, CASP1, CAV1, CCDC80, CCDC85B, CCDC88C, CCDC9B, CCK, CCL2, CCN1, CCN2, CCN5, CCNA1, CCND2, CCNI2, CCNJL, CD248, CD2AP, CD34, CD55, CDA, CDC42BPG, CDH11, CDH13, CDK15, CDKN2B, CDS1, CEBPD, CEMIP, CERS6, CGN, CHI3L1, CHMP4C, CHRDL2, CHRM2, CHRM4, CHRNA5, CHRNB1, CHST1, CLDN11, CLEC3B, CLGN, CLIP3, CLMP, CMBL, CNTFR, CNTNAP1, CNTNAP3, COBL, COCH, COL11A1, COL15A1, COL16A1, COL1A1, COL1A2, COL3A1, COL4A1, COL5A1, COL5A2, COL5A3, COL6A1, COL6A3, COL7A1, COL8A1, COMP, COXFA4L3, CPA4, CPVL, CPZ, CREB3L1, CRIM1, CRISPLD2, CRTAC1, CRYAB, CSDC2, CSF1, CTF1, CTH, CTHRC1, CTSK, CTSV, CXADR, CXCL12, CXCR4, CYP1A1, CYP1B1, CYP26B1, CYP2J2, CYP51A1, CYRIA, DAAM1, DAAM2, DAB2, DAPK2, DCAF12L2, DCN, DDHD1, DENND5B, DEPP1, DERL3, DIO2, DKK1, DMRTA1, DNAJB9, DNAJC3, DOCK9, DOLPP1, DRAM1, DSEL, DSG2, DSP, DUSP1, DUSP2, EBF3, EBP, ECEL1, ECM2, EDA, EFEMP1, EFEMP2, EGLN3, EGR1, EHD3, ELAVL2, ELAVL3, ELL2, ELMOD1, ELN, ELOVL3, ELOVL7, ENHO, ENPP2, ENTREP1, EPCAM, EPDR1, ERBB3, ERC2, ERICH2, ERO1B, ERVMER34-1, ESAM, EVC, F10, F11R, F2RL2, F3, FAAH, FAM117A, FAM167B, FAM169A, FAM180A, FAM184A, FAM20A, FAM241B, FAP, FAT1, FAXDC2, FBLL1, FBLN2, FBLN7, FBN1, FBN2, FBXL16, FGF13, FGF2, FGF5, FGF7, FHL1, FHL2, FHOD3, FILIP1L, FKBP9, FLI1, FLNA, FLT4, FLVCR1, FLVCR2, FMN2, FMO4, FMOD, FN1, FOLR3, FOS, FOSB, FOXA1, FOXF1, FOXF2, FOXO6, FRMD3, FRMD5, FRMD6, FST, FSTL1, FZD8, GADD45G, GALNT15, GALNT5, GALR2, GARIN5A, GAS1, GAS6, GASK1B, GATM, GBP1, GBP3, GCH1, GCHFR, GDF5, GFOD1, GFRA3, GGT5, GIPC3, GLDN, GLIPR1, GNAO1, GPAT3, GPR137C, GPR27, GPR4, GPX3, GRAMD2A, GREM1, GRIA1, GRIA3, GRPEL2, GSKIP, HAND2, HAP1, HBA1, HBA2, HBEGF, HBQ1, HDIP1, HEG1, HERC5, HES6, HFE, HMGA2, HMGCR, HMGCS1, HMGN5, HNMT, HOMER2, HOOK1, HOXA11, HOXD1, HOXD8, HRCT1, HS6ST3, HSD17B2, HSD17B7, HSPA4L, HSPB3, HSPB6, HSPB7, HSPG2, HSPH1, HTRA1, ICA1, ID1, ID3, IFI30, IFI35, IFITM1, IFITM2, IFITM3, IFNLR1, IFRD1, IGF1, IGF2, IGFBP3, IGFBP4, IGFBP5, IGFBPL1, IGSF3, IKZF1, IL1B, IL6, IL7R, INA, INS-IGF2, IQGAP2, IRAG1, IRF2BPL, IRF6, IRX4, ISLR, ISM2, ITGA11, ITGBL1, ITIH5, ITM2A, JAG2, JCAD, JPH1, JPH2, KANK2, KANK3, KBTBD8, KCNE4, KCNH3, KCNK12, KCNK5, KCNQ4, KCNS2, KCTD13, KCTD6, KDF1, KIAA0040, KIAA1755, KIF12, KIF1A, KIF20A, KIF21B, KIF26B, KIRREL2, KIRREL3, KLC3, KLF15, KLHL5, KRT19, KRT33B, KRT34, KRT7, KRTAP1-5, KRTAP2-1, KRTAP2-2, KRTAP2-3, KRTAP2-4, LAMA2, LAMA4, LAMP3, LARGE2, LBH, LDLRAD2, LGI2, LHX2, LIMS2, LINGO1, LIPG, LLGL2, LMCD1, LMO7, LMOD1, LMX1B, LONRF3, LOX, LOXL2, LOXL4, LPAR6, LPL, LPXN, LRP1, LRRC15, LRRC32, LRRC8B, LRRD1, LRRN1, LRRN4CL, LSR, LTBP2, LTK, LUM, LXN, LYNX1, MAB21L1, MAL2, MANF, MAP1A, MAP3K12, MAP3K21, MAP3K9, MAP7D2, MAPK8IP2, MARCHF4, MARVELD1, MASP1, MATN3, MCOLN3, MEGF10, MEGF6, MEIOC, MEIS1, MEIS2, MERTK, MFAP3L, MFAP4, MFAP5, MFSD2A, MGARP, MGAT3, MGAT4A, MLF1, MMD, MME, MMP1, MMP2, MPV17L2, MRC2, MRGPRF, MSI1, MT1F, MUC1, MVP, MXRA5, MYH14, MYLK, MYO5B, MYOF, MYOZ1, MYPN, MYRIP, NAV1, NCR3LG1, NEBL, NEFH, NEFM, NELL2, NET1, NEXN, NFASC, NFATC4, NGEF, NGFR, NID1, NID2, NIPAL1, NKAIN1, NMB, NMU, NNMT, NPTX2, NPY1R, NR2F1, NR3C2, NREP, NRIP3, NRTN, NSG1, NTN4, NUP62CL, OASL, ODC1, OLFML1, OLFML3, OLR1, ONECUT2, ORAI3, OSBP2, OSR2, P2RY2, P3H2, P4HA3, PAIP2B, PAK3, PAMR1, PANK3, PAPPA, PAPSS2, PARD6B, PARP10, PAX9, PBX1, PCDH1, PCDH18, PCDHB7, PCDHGA11, PCDHGA6, PCDHGA7, PCDHGB7, PCDHGC3, PCOLCE, PCOLCE2, PCSK1N, PDCD1LG2, PDE1A, PDE5A, PDGFRA, PDGFRB, PDGFRL, PDLIM3, PDZD2, PEAK1, PEAR1, PELI1, PGBD5, PGCKA1, PHF21B, PHOSPHO1, PHYHIPL, PIK3AP1, PIK3C2A, PIK3CB, PIK3IP1, PIK3R3, PIP5K1B, PKIB, PKP2, PLA2G3, PLAAT1, PLAT, PLCG2, PLCL1, PLEKHA4, PLEKHA6, PLEKHH1, PLK1, PLLP, PLPP2, PLS1, PMAIP1, PNP, PODN, PODNL1, PODXL2, POFUT4, POGLUT3, POSTN, POU3F1, PPIL1, PPM1E, PPP1R1A, PPP2R2C, PRELP, PRKCB, PRKCH, PRKCZ, PROK1, PRRX1, PRSS23, PRXL2A, PSG1, PSG2, PSG3, PSG4, PSG5, PSG6, PSG7, PSG8, PTCHD4, PTGDS, PTGER3, PTGIR, PTGIS, PTGS1, PTK7, PTN, PTP4A3, PTX3, QPRT, RAB11FIP4, RAB3IP, RAB6B, RADX, RAET1L, RAI2, RAMP1, RASEF, RAVER2, RBP4, RBP7, RBPMS2, RCN3, RECK, REEP1, RELT, REPS2, RGS4, RHEBL1, RIC3, RIMKLA, RIN1, RIPOR2, RIPOR3, RND1, RNF125, RNF149, RNF157, RPP25, RPRM, RPS6KA1, RRAGD, RTP4, RUNDC3B, RUNX1, S1PR1, SBK1, SBSN, SBSPON, SCAMP5, SCN1B, SCN3B, SCUBE1, SCUBE3, SDC1, SDF2L1, SEC11C, SECTM1, SELENBP1, SELENOP, SEMA3B, SEMA3C, SEMA4D, SEMA5A, SEMA6B, SEPTIN3, SEPTIN4, SERPINB2, SERPINB7, SERPINE1, SERPINI1, SFRP2, SGCG, SH2D3A, SH3BGRL, SH3GL3, SH3PXD2A, SHE, SHISA2, SHTN1, SIDT2, SLAIN1, SLC10A4, SLC16A12, SLC16A2, SLC16A4, SLC27A2, SLC27A6, SLC2A10, SLC2A5, SLC30A3, SLC35F1, SLC35F2, SLC37A1, SLC38A11, SLC38A3, SLC39A8, SLC6A15, SLC7A14, SLC7A2, SLIT2, SLIT3, SLPI, SMAD3, SNAI2, SNCA, SNCG, SNX10, SOCS3, SOCS5, SOD3, SPARC, SPINT1, SPINT2, SPOCD1, SPON2, SPSB4, SPX, SRPX, SRPX2, SRSF12, SSC5D, SSTR1, ST14, ST6GAL1, STAC2, STARD4, STC1, STK26, STMN2, STMN3, STMND1, STOX1, STOX2, STRA6, STRBP, STX3, SULF1, SULF2, SULT4A1, SVEP1, SVIP, SYNC, SYNPO2, SYT17, SYT7, SYT9, TAC1, TAF4B, TAGLN, TAPBP, TBX4, TBX5, TC2N, TCF15, TCF21, TCIM, TDRD10, TENM2, TESC, TEX15, TFCP2L1, TGFB1I1, TGFBI, THBS1, THBS2, THSD4, THY1, TIMP3, TIPE3, TLCD4, TM7SF2, TMCC3, TMEM108, TMEM119, TMEM129, TMEM130, TMEM151A, TMEM176A, TMEM176B, TMEM204, TMEM35A, TMEM38A, TMEM47, TMT1A, TMTC1, TNC, TNFRSF11A, TNFRSF11B, TNFRSF1B, TNFSF18, TNFSF9, TNRC18, TNS1, TNS2, TNS3, TNXB, TPD52, TPM2, TRIM22, TRIM36, TRIM55, TSHZ1, TSPAN12, TSPAN13, TSPAN15, TSPAN33, TSPAN5, TSPAN7, TTC39A, TTC9, TWIST2, UBA7, UBE2QL1, UBL4B, UGT8, ULBP1, ULBP2, UNC5D, USP53, VASN, VCAN, VDR, VEGFC, VGLL3, WDR17, WFDC1, WIPF3, WNT2, WNT5A, WNT5B, XAF1, YBX2, ZBTB47, ZFP36, ZFP36L1, ZFP36L2, ZFR2, ZNF395, ZNF469, ZNF711
